Source: Rummagene, which extracts columns of genes from supplementary tables. Genes are given as human symbols even where the study used another organism, and not in the table's order.

Genes (19): LAMA3 ITGB6 PDPK1 PIK3CB CSF1 MET CREB3L4 ERBB2 PPP2R5E TSC2 ITGA2 RAF1 PRKAA1 PPP2R2A PKN2 JAK2 PTK2 BRCA1 EGFR
Column: main.nxml--Gene_Symbol
Caption: ITGB6, JAK2, LAMA3, MET, PDPK1, PIK3CB, PKN2, PPP2R2A, PPP2R5E, PRKAA1, PTK2, RAF1, and TSC2 (**Table 2**)  DEGs that were enriched as PI3K/Akt pathway based on analysis using GSEABRCA1CREB3L4CSF1EGFRERBB2ITGA2ITGB6JAK2LAMA3METPDPK1PIK3CBPKN2PPP2R2APPP2R5EPRKAA1PTK2RAF1TSC2

Paper: PMC10652209
